Source: Rummagene, which extracts columns of genes from supplementary tables. Genes are given as human symbols even where the study used another organism, and not in the table's order.

Genes (10): CLDN1, IL10, IL1A, IL1B, IL6, IL7, MUC2, OCLN, PTGS2, TJP1
Column: 40104_2024_1103_MOESM1_ESM.docx-0-Gene2

Paper: PMC11479547
